Paper: PMC13752039
Source: Rummagene, which extracts columns of genes from supplementary tables. Genes are given as human symbols even where the study used another organism, and not in the table's order.

Column: v1.xml-Table_1-Hub_gene
Genes (5): HIF1A, IL6, PPARG, STAT3, TNF
